Paper: PMC6721356
Gene lists read by software from the paper's tables and supplementary files (Rummagene). Names were converted to human gene symbols, whatever the organism studied; row order is not kept.

Column: JO2019-2531932.nxml--Name
Caption: from Cytoscape software were identified in accordance with a high degree of connectivity selected (**Table 3**)  Top 15 hub genes with higher degree of connectivityJUNCXCL8VEGFATLR4IFNGTNFSF10EHHADHATF3FUSDUSP1HSPA1ACUL1FPR2POLR2HRHOB
Genes (15): DUSP1, TLR4, HSPA1A, RHOB, IFNG, CUL1, VEGFA, TNFSF10, JUN, POLR2H, CXCL8, FUS, EHHADH, FPR2, ATF3
